Paper: PMC7303556
Gene lists read by software from the paper's tables and supplementary files (Rummagene). Names were converted to human gene symbols, whatever the organism studied; row order is not kept.

Column: mmc20.xlsx-Sheet1-Unnamed_7
Caption: PCSK1 were not differentially expressed in abdominal fat tissues between the two chicken lines (**Table S19**)  Table S19. A Global View of Genes Identified by Different Genomics Methods, Related to Figure 1, 2, 3 and 4
Genes (2421): ATP1A1 CEP78 MAPK14 VPS50 CSNK1D MYF6 DIS3 TLN2 LMBRD1 YPEL1 LYRM1 RBM7 TPT1 FHL1 NUP93 PES1 ARL15 TXNDC12 UBE2Z SET BLTP3B MAP3K7 SLC15A2 PLPP1 CYB5B PAPSS2 ITGB8 DPH5 RNF103 MAP1B PSMD6 SLC16A5 ACTR1A PMM2 QKI RBKS PLEKHM3 ARPC4 SRI CASP6 KARS1 ELF3 SZT2 PEBP1 TRAPPC8 CREB3L2 SGTB TPCN1 YEATS4 C11orf24 GAN MPC1 TYRO3 SIL1 ATG14 SHLD2 WDR36 TFPI NACC2 C5orf63 TPD52 MRPL38 TGIF1 THAP5 FBXO9 TANK WSCD1 ALCAM G3BP1 WSB2 AK2 SOST GALNT9 ROCK1 RAB12 ATOX1 ACSS2 FAM20B SELENOT PECR ZMAT4 SLC24A2 MAP6 PFKFB4 RGP1 ACTG1 UBE2I AFDN HBP1 EPHA3 NHERF1 UBA2 TNFAIP2 AP1AR ACYP1 TMEM86A RPL38 ATRNL1 CEP170B FLVCR2 OLFML1 RNF185 RUVBL1 SLK ATP10D THSD7B THOC2 PDLIM7 SSR1 TRIM33 ENTREP1 TMEM52 BLTP3A IDNK PCID2 TIAL1 ELF1 GPATCH1 FBXL8 GPR137B PDE3A KCTD15 RIF1 GUCY2F AGTPBP1 RPL39 SYNGR2 BNIP3 NNT KPNA2 SH3PXD2B CPE TLCD3A EIF5 ACACA SLC37A3 SPHK1 SARAF MARK1 SUMF2 NDST1 PLOD2 SGMS1 XPNPEP1 AIFM2 GCLC SUZ12 VPS8 GPR158 SCAMP1 TIPIN DCXR BHLHE23 KCNJ2 SIDT1 CHAD TERF2 ALPK1 NXPE3 SMARCA5 TMEM38A ERCC6 TRIM47 TADA3 ZFYVE19 GKAP1 TMEM150C GRAMD2B CCDC71 NSD1 CHN1 ZBTB40 COPS9 LSP1 LYPLA1 GRIN2C CRPPA PCYT1A BCLAF3 SDK1 MED20 GDI2 ABCA1 PROM1 IFT56 CHKA GC GPC5 TPR LYAR HMGB2 PRP4K CIAO3 BIRC2 ANAPC16 ATP8A1 ZUP1 DAAM2 PABIR1 RGS8 PLA2G6 IQGAP2 PLXNB1 MFN2 GARRE1 GSTZ1 ZNF277 MAEA SYNM RASA3 DCPH1 SCPEP1 ADK ZBTB20 ADCY2 MRPS31 MTUS1 MSRA PODXL2 EPB42 SMARCA2 CCNI COL5A1 TUB SLCO2A1 PTPN1 B4GALT6 RIOK2 LRRC28 EXOC1 TYMS RERG IMPA2 GNG5 HSDL1 GABARAPL2 SOCS3 PDE5A OXNAD1 CWC25 ASPN POLR1E RAB9A MAFF PRKCI POLR3G PRKACB CRTC1 CREBBP SMU1 VAV2 NPB ADAT1 POP5 LYRM2 PDCD10 ASB9 PNPLA8 JMY STK26 NSD3 OSGIN1 F13A1 TEX11 EIF4G3 GUCD1 RANBP10 TUSC3 QSOX1 AP2A2 HS3ST1 NAP1L1 PPL KLHL32 PRR5 H6PD KCTD21 LUC7L3 MYOCD ERGIC2 NT5DC1 LAMTOR3 FERMT2 RPS23 PKD2L2 PLOD1 ANKRD40 NDUFAF4 PELI2 DNTTIP1 DBI LPCAT2 ATP11B KDM2B DTD1 PDXK CCL19 MXRA7 CASTOR1 MAP7D1 SRSF1 CDC14A SH3GL2 KAT6B HECW2 ZFHX3 POLR3A HNRNPH1 SPIC SERPINH1 ERAP1 N4BP1 RBMX TIMCC COX11 RASGEF1A KCTD1 ADAMTS18 PTGR2 TIPRL UNC13D NPAS2 ARSG SEC62 PISD EPHA7 ERI1 CASP8AP2 RGS19 TSPO2 GDPD1 NCDN RNF220 LPIN2 PLAAT1 TMEM129 PROX2 LRIT2 KANK3 SFMBT1 GIPR NLGN3 CALML4 SEC13 KAZALD1 CEP55 SLC27A6 LARP7 CCDC61 PHTF2 RBBP8 DDX5 SERPINA4 DIXDC1 THUMPD1 SYF2 FAM168A PLA2G7 PLIN2 CLRN2 XRCC5 RNF20 APOA1 PGAP4 CXCL8 CHST3 SLCO2B1 PPP3R1 IRX6 SDCCAG8 PAICS CSTF3 CAPRIN2 SLC46A2 TCF3 AMPD3 BMAL1 ANO6 TAFA5 VCP DDX50 FBXO7 RAP1GAP CDKN1A LCP1 HPGD SRSF3 ZDHHC5 FRAS1 ASPHD2 ERN1 ZNF385D PFN2 NAA20 TIPARP LPL FBXO48 GTF3A IPO13 TMEM9B SH3GLB1 PLEKHN1 ANKZF1 PSMD3 TMEM69 STK38 ZDHHC21 SURF4 SEPTIN11 VPS4B ANPEP ZC3H6 SLC36A4 ZNF804A ABLIM3 GRPEL2 GLRX5 ATP10B ETF1 ARRDC3 KAZN RRP36 RPS6KB1 HPS4 STK38L FNIP2 SNU13 DKC1 LRRC42 ALG13 CTNNA2 GPRC5C DIMT1 PDE7B MICOS13 SCAPER ZNHIT6 TSPO CAMSAP1 ARHGAP5 PDP2 RECQL5 DNAJC12 SMC2 ATP6V0C EPHA5 GPR142 IGFBP2 ARMC7 TRIM37 RPL4 POLE3 ARID1B SPPL3 PKD1L3 CNOT4 ARFGAP3 WBP2 OTOG PYGB TRAPPC12 APCDD1 TNIP1 TMEM63B CACNA2D1 MAP3K5 SIKE1 BMAL2 TMOD3 GPX3 TSPAN5 TP53I11 NTSR1 PYURF ALOX5 MCMBP MYD88 DHX37 BIN1 NLRC5 SRSF10 RAB18 ARIH2 BCO1 COL4A2 AFAP1 NDUFV3 MRPL58 TEX10 SLC25A14 LDLRAP1 EPB41 ACADS TGM3 MCTP1 HELB NUDT21 NEK5 LPP PLCL1 CLIP1 CAMK1G ARHGAP42 PER2 MBP PHB1 ORC3 TCEANC PARG ABHD5 CAST KLHL18 SRD5A3 MAST4 FILIP1L TENM1 SERINC5 FTH1 RO60 KIF9 HSD17B7 XRCC4 NPTN DIPK1B BTF3 ADPRS SLC30A7 EIF2AK4 DBF4 CRYBA4 RHBDD1 UBA6 LMNA FUCA2 RRM1 COMMD2 BTBD10 TOB1 SLC30A4 LGR5 WEE2 NIN ZNF365 OGN LRRC59 FLT1 TRIB2 SLC35E3 SMDT1 AP3B1 TRPM7 DHCR24 EMG1 IRAG1 USP47 ANKRD44 METTL14 JMJD1C C10orf88 VCAN MTHFR SNX12 XRCC2 ALPL LSG1 DNAH3 WDR89 SLC26A1 EHD4 SNX14 GLO1 LATS1 TNPO1 LRRC8A WDR48 ADRA2A PI4KB NSUN2 TMEM169 LRWD1 SCARA5 MORF4L1 MYO16 SNW1 TTLL11 SPAST GPR132 CD93 SH3GL1 USP34 ECD PHYHD1 PRPF39 USP38 YIPF1 GLCE ELP4 COPB1 GPR39 TOR1B UNC13B GBGT1 ROGDI BSN TMEM63C PHACTR2 ARL8A TXN CHSY1 CAB39 PRADC1 TSNAXIP1 B3GNT9 HYOU1 MDM2 PRIMA1 BCLAF1 RHPN2 ASTN2 PRKAR2B SERPINC1 QRICH1 CWC27 UBE3C KIF27 CD47 BMP7 RASD2 DCUN1D5 MYOM1 SUCLA2 ATG7 PTS ATF2 GALNT12 DNA2 HBS1L P2RY4 DNAI2 MYCBPAP TMEM63A CLCN1 GSAP VPS35L PLRG1 CETN3 ASRGL1 NCOA4 GPD2 RTN1 VPS45 MTRF1 GPBP1 STK4 PAX2 INTS3 HYDIN TF GAPDH PTGR1 DDHD2 LCORL ESS2 NRCAM SLC30A1 TINAGL1 NEO1 RPL8 NDFIP2 C1QBP MBLAC2 REEP1 CCDC51 LRRC47 NARF SLC25A30 RNMT DCUN1D3 TBX6 ABI2 MVD BCAP29 ADAMTS8 ADGRA2 SPIDR GSR MYBBP1A VPS33B PEX13 UTRN PIGT FAM149B1 ZFAND5 HGS TMEM178B TTR DNAJC9 NSA2 PM20D2 DOCK4 CD300A C2CD2 ZNF438 RFESD IMP4 CPSF6 ST3GAL2 MICOS10 KLHL27 ZC3H11A RPSA ATF7IP WWOX CHIC2 CCDC77 EEF1B2 ASAH1 COPG1 AQP1 SEC23IP TMEM17 EVL COPS7A ASH1L RLF ZNG1A ANXA6 SPSB1 SLC43A2 MTHFD1L STXBP6 CDADC1 FASN RNF180 SEPHS1 BPGM BACH1 ZFP91 FKBP4 MAF ISCA1 CEP95 EXOC6B RPS16 OXSM PTRH2 SNAPC5 FHL2 F2 FYTTD1 DCAF6 MYF5 B3GLCT LNPEP PPT1 S100A10 IL13RA2 TAF4B SPDL1 SLC6A7 EIF3D NUBPL GOLM1 LYSMD4 BCL2L1 UGT8 ATXN7 SAMD15 RALB COPS3 RMDN2 CRELD2 ARL4A BBOX1 TBC1D23 OGDHL PTPN2 STXBP3 CBFB CENPV EIF4A3 BCAS3 DARS2 RAB20 ANKH RBM18 CHST14 ZDHHC1 RPL6 TOPORS SAXO6 RYR2 PTBP3 C17orf58 SLC39A13 SNX25 IRF2 REEP2 RGS10 RPS25 TBL3 PDCD6IP NOL11 ABHD12 MMEL1 PDK1 CDC16 AQR PPP6C SNRPA1 SLC35C1 FEM1B LMO7 HBE1 RBM33 KHDRBS1 MRPS2 SEC22A CX3CL1 RANBP1 P4HA2 RASGRP3 CHAT SNRPG PDE6G TRMT61B LGR6 PAQR7 CISD1 RREB1 CCNL1 LRIT1 PPP2R2D TESK2 PUS7 OPN3 CCNG1 KCNE3 VMP1 BDKRB2 PANK1 NUCB2 PWWP2B GPC1 SLC4A11 PRDM5 PRDX3 GIPC2 SMNDC1 HPGDS COL6A3 SLC6A12 TPP2 LDHD TBXT RPL37A LEMD3 ABCC9 MBOAT2 DPH7 MPPE1 CDH2 MAD2L1 CERK SYNPO2 ABHD12B MTX3 REV3L INTS6 PLXNA1 SMURF2 ZNF821 ANAPC7 MTCH1 SLC10A7 CSGALNACT2 NRK NIT1 FAM217B CILK1 SYNE1 RALGAPB NUP85 PALLD MOSPD1 OSBPL5 ATG9A TSLIG3A FAM47E-STBD1 FETUB CA10 TCERG1 SRP14 CDH13 WASF1 DDHD1 LSM7 SULT4A1 MIEN1 NDUFS4 FGF13 XRN2 HMBOX1 EIF5B FAHD1 FAM180A PLIN1 GSK3B KCTD2 CEP89 CBX2 ALG5 TMEM260 NAA15 RDX NEK7 EXOSC9 PSMG2 CHP1 HPX CLEC16A VWA1 EGR1 UGP2 DBNDD2 ADAM10 METTL21A PIGX ADD3 XPA UEVLD MSRB3 NCOA1 PDZK1 PUSL1 BUB1 DIDO1 RXYLT1 SMARCAL1 ME3 HSD17B4 TMEM120A PACSIN2 SRM PSMB4 TRPC3 IAPP PTPN21 SFPQ SEC24C SUCLG1 LAP3 MED27 ACAA1 RPS6 WDR59 ECPAS RFX2 DCHS1 AMFR TMEM130 GSTO1 CLSTN3 ISOC1 PYGL NPR2 TLR3 ACSS1 SLC1A6 PDE4D DSTN SKI SF3A2 SLC34A1 ENDOV SHQ1 NOL6 LYN IL7R HK1 TMTC1 COX6A1 CCAR1 HSP90B1 TTC27 THOC7 TFAM VPS26B CTSS ABHD3 LYSMD2 PCSK1 DMAP1 KIAA2013 CDO1 NARS2 ETS2 SGCZ CANT1 SPRED1 MDGA2 LHFPL2 TMEM215 MANBA FUBP1 LAMA3 SH3BP4 GABBR2 DHRSX SH3GL3 TOP1 ATP5F1C BTBD17 CREB1 PRKN CCNA2 DSG2 ADGRL3 MAML2 VEPH1 IL15 C1D HDC TIFA RPS17 ZC3H7B DIS3L MYEF2 INO80 SF3B3 ATXN2 SELENON BEGAIN MPDZ SNX9 GALM STON2 UPF3B TAF1D UCK1 RHOBTB3 BEND3 ERBIN FIP1L1 FOLH1 TBC1D16 RPL3 WFS1 IPO11 SPG11 RNF146 KLHL24 TENM2 GFRA3 MERTK SEC24A CLCN3 GALNT15 CISH ADSS2 HYPK HIPK2 KPNA6 EYA3 TMEM59 BMP2K TLCD1 PHLPP2 DAP3 SLC38A10 IL22 FAT3 TSPAN14 SCAF8 ST6GALNAC4 STARD5 IFNG MARCO ITGAV PTP4A2 PTGER3 SLC12A3 PCSK2 APC KIF19 RPL35A CTBS CAPZB ARHGAP10 CYTH1 GSTA3 SENP5 ZSWIM8 IMPDH2 KCNAB1 RMP64 PIK3CA AMMECR1L TMEM165 TRPC4 SMC5 RAP1B GPR34 ACSM3 PTPRC TPPP3 PLEKHB1 RMI1 ATP2B4 GPC4 GRB2 THBS4 UBE2D1 CCM2 TMEM87A AKR1C1 FBXO21 GPHRB DVL1 NAPG LRRC74A SYS1 PAPOLG CALCOCO2 DOP1A HRG HP1BP3 MT4 CRKL REEP3 GCN1 MBL2 SOD2 STIM2 EXTL3 PITPNC1 NDUFS3 NPLOC4 GNAO1 DEK BTG1 PRELID3B GYPC TFG CRIP2 SUPV3L1 LLGL2 FAM167A ATAD1 CENPQ IGFBP5 MFF SESTD1 SNTN GAREM1 SLC11A1 SLC35E2B DENND5A PACSIN1 SIPA1L1 WFIKKN2 SUFU LDB2 AQP3 RASGEF1C NSRP1 ABI1 SYT14 GNAZ FAAH2 RAF1 NENF GIP SLC38A6 ACOX1 CEP170 MYO1E ZWILCH CHAC1 RFTN1 CDC42BPA ENGASE MPV17 RASGRF2 AFMID ANXA1 NMT2 NOTCH2 TRPM2 SLC16A9 RNF217 LIN54 CADPS ASB3 PIM3 UGCG RPP30 FAF2 CD320 RBP7 NCOR2 SEMA5B RPL7L1 NME1 TMEM161B DAPK2 EFCAB11 CYB5R3 PGM5 SIRT6 LRIF1 FADS2 ACAD8 ADAT2 EVA1B INA PAIP1 FGF4 KIAA1217 ALS2CL CLN6 PON2 SLC9A7 UFL1 STON1 PNPLA7 SRBD1 RAB37 MFSD1 RPS7 DOCK5 MANEA PHF21A ERMARD EPC2 ATP5PD RALGAPA1 MOSPD2 DGCR6 YME1L1 TSPAN10 HOMER1 SH3PXD2A HDAC9 BMPR1A GDA GPR63 TBC1D14 MAD2L2 RNF138 SF3B6 PDS5B RNGTT ZFAND4 SYNRG PALM2AKAP2 PLD5 ZFYVE9 ACSL1 TUBGCP3 AGPAT4 SYTL4 TFIP11 AKIRIN2 ERCC8 FGGY TRIM66 GJA9 GPD1 PCP4 MTSS2 RPS15A NIP7 SETD9 PALD1 RNF208 TMX4 PHF20 DYDC1 GPATCH2L NCAM2 NMNAT3 BCL9L BECN1 FRYL ERBB4 SPECC1 KCTD20 PPAT MAGI1 VPS35 BRCA2 YBX1 VAT1 RNF122 RAPGEF1 BTBD1 PSTK ARB2A PKIB CIB1 COQ9 RPS12 ROS1 TMEM132B ATP6V0A1 CEP120 PAK2 JCAD CAND1 RACK1 KCNH1 DCX COMP GPR65 B4GALT3 SEPTIN6 PTAR1 KICS2 RYK NOM1 ACER3 MTFR1L ESRRG LRP2 CHMP7 UBE2F PI16 MED17 PLLP GTPBP4 TRAPPC4 ZNF513 ATP5MC3 SLC4A1AP ENPP4 ERI2 THY1 AASS CPT1A KLHL12 MKKS TBC1D9 SLCO3A1 SOAT1 NME2 FANCB GNG10 GNL3 CERS1 COL16A1 MAN2C1 ARL4C DMD SDF4 NFKB2 PCMT1 C12orf43 LAMTOR2 WWTR1 MYO18A SVIL MAMDC2 PLEKHG4 CDK5RAP1 TERF2IP PROCR TIMM10 IDUA ASF1A FGF20 CRTAC1 DDX54 RMND1 ACADL BCL7A TSPAN6 GTF2F2 SEZ6 SATB2 RAB23 TNRC6C TRIM25 GXYLT2 ACAT1 SLC47A2 PRKD1 NOL9 CACNA1G NCOA6 MAPRE2 ACBD7 PSEN1 THNSL2 RGS6 MAP4K4 ANKRD42 BLOC1S2 GRAP2 RAB10 IP6K2 NUFIP1 RIOK1 METTL8 FOLR1 ENOPH1 PODN ANKRD6 PDE8B ANKRD28 CLUL1 ATXN7L1 NUP107 A4GALT HEMK2 COL20A1 RIPOR2 OLFM3 HACD2 CKB FHIP1B P4HTM EML4 MAPDA NDUFA5 SRRD UTP11 POLR2L TMEM245 FBRSL1 CCND2 OGDH RABGAP1 ZNF423 CEP131 SURF2 DCTD UBE2G1 DYNC1LI2 CYFIP1 NTNG2 ABHD17B ARHGDIA HPS1 DYNLL2 TM6SF1 KDR SRPK3 FHIT EGR4 NEXN PCYT2 TIMM8A ANKRD24 VPS13A MDH1 IGFALS HEATR5B VPS54 KIAA0040 NECAB3 OSBPL9 TWSG1 FOXRED2 HHIP RAD23B DCN CELF3 USE1 GRK6 C9orf78 OLFML2B DNAJB6 ALB ERC1 SMOC1 SNAI1 CCDC43 BBS5 TFRC ALG2 GPR157 TGFBR2 ALDOB ATF3 ABHD13 CCDC6 SNRPE EHD3 XKR6 GPRIN2 RET CMTM8 PDGFC RPL13 PHIP PER3 FAAH XYLT2 NTPCR MAP2K6 TM4SF4 PCNT ARHGAP6 EIF4A2 XPR1 KLHL22 EDEM1 PIAS1 SNX18 MYNN SCUBE1 MREG SERINC3 THEM5 GLRX TTBK1 OXCT1 RAMAC GPR37L1 OPRL1 ACSS3 MYPN SLC7A10 TRPM3 CNGA4 RABIF SLAIN2 STXBP4 EEF1AKMT1 CLOCK SLC6A4 NAT9 FAM120B AHSG PDCD6 DNTT PARD6G GHITM BZW2 ATG3 RFX5 BHLHE40 IFT20 RAB11FIP2 ARFGAP1 FKBP10 MARCKSL1 TDP2 IER5 ESM1 SEC31B MAP3K2 ITPR2 CDC5L USP32 C2CD5 ZZZ3 CDK11B CSTA ACOT13 NSF AATF SSU72 NPBWR2 AMACR PLXND1 RBP4 PSMD2 KIAA0232 TC2N TIMM17A PDIA3 ADAM9 MBOAT1 RETSAT SULF2 RUSC2 HELZ2 ARRDC4 COG6 KIAA0825 BLCAP C1orf198 MICU2 TMEM167A NAF1 SH2D4B PSMD1 SPOPL PRELID1 FBLN2 YTHDF1 TK1 ENOX1 FARP1 EAPP DPYD MAGI2 PLEKHF1 ATG5 NYAP2 PSMC6 HAGH ROR2 RPS15 DICER1 ABRACL GRK5 DEPDC1B USP10 CFAP20DC S100A16 NCOA3 MCC SAMD8 PSMD11 RPS6KA2 INPP5F GALNT11 WDR6 RCAN2 GLRX3 BANK1 HDAC4 XYLB SFSWAP SGSH COL23A1 CTNND2 RGS14 NPHP1 MLLT10 CCDC171 FAM184A PRKAR1A TMEM60 TRAF3IP2 FBLN5 DESI1 EIF2A MTMR9 LRTM2 CCDC186 DGKE SELENBP1 HMX3 AADAT RGS7BP NEGR1 TCEA1 SSR3 PARP8 RABL3 FAIM ASPG CTNNA3 IRS1 GABARAPL1 IL2RG CHST8 DHX15 HSPB8 IL2 EME1 SS18 RETREG3 ABHD2 FBXL4 GREM1 ZNF770 FLII CCDC137 RPS2 DNM3 NDST4 SEC61A1 SERHL2 FBXO25 CAMK2A LIMK2 RPL19 SLC25A26 NKRF LOX AK6 TOMM70 TNFRSF21 GALNT7 EIF2AK3 CWF19L1 DDX46 RSPO1 BDKRB1 RPL26L1 NRBF2 PPP1R7 COX16 DSP EFHD1 ZEB1 JPT1 GOSR1 NEURL1B FMO3 CORO1C CFAP74 RBBP4 RNF11 EXOC5 TIE1 SLC16A2 VEGFA TBC1D8B RPS11 TUT7 FBXO11 SRGAP3 CNTFR MED12L PCBD1 CCDC50 BRWD1 RIN3 CRYBB1 WLS ELP1 ANGEL1 MAD1L1 CYTL1 TACC3 CEP57L1 GNB1 ADIPOR1 PRDM11 MTCL2 RIN2 HAUS2 MPHOSPH10 AKR1D1 ZFYVE21 GABRD YES1 MMS22L DIPK2A MAK16 PTPRG MAN1C1 ZNF654 PANX2 RAB31 PRUNE2 GRIK1 NTN1 SUDS3 STAU1 SLC16A1 NFXL1 LYPLAL1 FEZ2 TM2D1 RNPS1 NOL10 TLE4 RPLP2 SERPINF2 HMG20B NPR3 OPTC UQCR11 SESN1 PIPOX DPM1 TUBAL3 USP53 ABCE1 CHLSN PSMD9 MED22 KGD4 SYNCRIP MAST2 LRPPRC C11orf87 SCMH1 PARL PIGQ NUP37 ESR1 NPL CAPN1 PPM1E MEGF11 DMGDH LRBA FAM117B SPARC PDCD11 B3GALNT2 PHETA2 NOP58 CAV1 MARK3 FAT4 NT5M KANSL1L MAU2 P2RX4 PSMD7 CDKAL1 HID1 JUP CUBN ATP8A2 KATNAL1 SSB XBP1 ARSK PFDN2 UBE2T TUBB2B CEP15 VIPR1 SEMA3A ARSB MRPL37 MTMR8 EBP TTC8 CCNE1 EPHX2 TPRG1L HNF1A MLEC CDH8 POR SCAMP4 BTF3L4 FARSB STAG3 FHOD3 FABP2 ING3 USO1 MCEE DOK6 SUGT1 ANO5 SYNE3 NOB1 ENTPD1 EML5 IL1RAP PNPLA2 PMS2 IFT140 RNF13 ZNF608 CHPT1 ANAPC2 XPO4 ANKRD29 MTAP ACOT7 ENPP7 DOCK2 CRYL1 SNRPB2 TBC1D2B SMARCE1 DLC1 SDHAF3 BAG3 MICALL2 GPR155 RIPOR3 HNRNPDL PRPF38B PKN2 ALYREF RPLP0 ERCC3 APLP2 DAZAP1 TBK1 HNRNPU DIAPH3 EIF3A PPP2CA ROPN1L NAGA DDIAS GATA6 RAB44 DNAJC8 USP3 DNAAF10 BMF TMSB4X DNAAF9 ZBTB37 CYGB YWHAB DGKI LYVE1 CNOT9 TPST2 DTNA COMMD10 NCEH1 DPH6 GRIN2A SH3RF3 DEPDC1 NDUFA10 ALS2 LRIG1 MEF2C ANP32E MRTFB LCMT2 STARD13 VIPR2 CACNA1E AFG1L MED13L EFHC2 FGFR2 GPS1 VCAM1 FASTKD1 PLCD1 FASTKD2 DYNC1LI1 SOD1 IRF6 AHCTF1 ZNF521 DDX18 SF3B1 NDNF YWHAG RINT1 CENPN HSPBAP1 TTLL5 ATG4B SEC61B ICA1 PLEKHD1 SF3A1 CHMP6 SMAD6 KIAA0513 FNDC4 MAT1A RPL27 LEPROTL1 BCCIP LARS1 PEX14 NXPH2 RCN2 TXLNB MRPL44 GMPPB TLE1 ZNF518B MAP1A BZW1 STS ELAC2 UPRT FARP2 STMN1 TOM1L2 CBX8 EIF4ENIF1 ENTPD5 MMP7 CRHR2 COL11A1 RANBP2 ZMAT5 PEPD EMSY AKT1 APOLD1 SFRP2 TRAT1 GPX1 ABCC8 LMX1A GPR146 TIMP2 MAP4 INSRR PPP2R2C TM9SF3 SLC35B2 PRPF6 HPCAL1 PRPF3 FEZF2 N4BP2L1 KCNC2 CDCA4 HBG2 ESCO1 PTX3 BBS7 CAVIN1 MYO1D CMSS1 CYB5A NRG4 ANXA5 SMCHD1 SMAP1 DNAH9 ELOVL7 CEP70 SLC22A23 LTK P4HA1 LTO1 TTC39C NIBAN1 VIM PDK3 MRPS11 DESI2 TRRAP DSCAM ARL6IP5 PDIA6 PCDH15 TTC7B LRRC3C TMEM170A MAP2K1 DHRS12 EDNRA DDX24 CAPN2 ZNF488 ADAMTS15 MIPEP KLHL8 MRPL35 FSCN1 PRSS12 VPS26C SLC17A9 EEF2KMT PIK3R1 ANGPTL2 FAR1 CDHR1 GALK1 IMPACT KRT19 CNDP2 FBXO33 SPIRE1 SLC9A6 TMEM175 DNAJB2 UBLCP1 DCTN3 DNAJB9 CASK PAQR8 NOX3 RANBP3L SLX9 WNK1 RTTN SNF8 DTX4 NEURL1 NRP1 PDE9A GLIPR2 NFIB ARHGAP28 SLC26A11 PPHLN1 TWF1 AASDH NRXN3 TNKS2 CAD JAG2 LIMCH1 CDH4 AMOTL2 SBF2 VBP1 IP6K1 GNAL CCZ1 GFRA1 SEC22C KDM5A COP1 SLC6A13 TCEA2 U2AF1 ARHGAP31 TMX3 DDX20 TBX15 NOG LYPD1 NABP1 BAP1 WNT11 TTYH2 PDIA4 NID1 URI1 PDPR CDKN1B SIAH2 TRIM62 PIP5K1B SCARB2 NIFK MFHAS1 ZCCHC24 ATL1 TMEM94 AUH ST18 ANKRD17 IARS1 C6orf62 NTMT1 CARMIL1 TOR4A RASA2 RAB11B CLPTM1L NEK9 LPCAT1 MAPK10 ZC3H12A CLCN4 PGM1 USP33 PRKAR1B MED10 CCR6 CCDC12 DBX2 MCHR1 CFDP1 RAD23A WASHC3 SLC16A6 ITIH5 SNAP23 CHAC2 CRB1 ZSWIM5 CEMIP2 KLF9 PRKCE HIPK1 CADPS2 RRBP1 DIPK1C PRCP ASCC2 PPIP5K2 MICU1 MACO1 RPP38 FNDC3B MRPL50 TULP3 ANG FGL2 PANK3 NCAPG CNP PIGS TRIM59 HJURP EPS15 POMT1 FRS2 NPTX1 ATG10 WDHD1 SPECC1L ZMYND19 NTM CTSV LEKR1 SMPDL3A CMC4 ATP9A NUP54 ITGBL1 ADGRL4 BACH2 CASKIN2 IRS4 ZNF362 RGR HCN1 METTL4 CFAP61 SLC38A12 BMPR2 QNG1 SOCS6 EIF4EBP1 MAPKBP1 MYL12A SKP1 GTF2I ZBTB2 NANS ZBTB49 FBLN1 NDUFS5 PLPP4 MSH2 RC3H1 RNF152 NGB SFT2D2 CDYL2 ST13 LARGE1 MED28 RARRES1 KALRN SEC24D PCNX1 BAIAP2L1 FNDC3A PLA2R1 CWC22 PHF3 MTA1 YIPF5 CGN MYO1G SPINK7 MPPED1 CDR2L NICOL1 TMEM164 LCLAT1 GPR88 DNAJC19 MEGF10 CERCAM EBF2 CWF19L2 SLC35E1 NR2F1 GALE LXN DIO2 VNN1 RNF170 TCP11L2 CETN2 WDR4 GAB3 NDC80 MYT1 COPS4 VPS39 ARL5B PGS1 TPD52L2 OSBPL1A CDK14 VPS36 ACAP2 SNX19 RAD51B GMNN YARS1 POLDIP3 PWP1 NUP43 CHST9 CPNE2 SLC25A16 NKAIN4 TWNK RTCA CLMP CCDC13 ZNF236 OGFOD1 KIF5B PELI1 MESD KDM3B GNS SLIT3 HPSE2 NFE2L2 FXYD6 GALNT2 NPEPL1 EFTUD2 RERE SGCE KIF26A MICAL3 TNFRSF19 PRRC1 USP49 ACSF2 CEP135 LIN52 MBD5 RCL1 VRK1 C15orf40 SNTG1 CZIB CSRP1 ATRN RPL31 TKT PDZD2 ADAMTSL3 MRPS18C SRP9 TCF20 UCHL5 EBF3 DNASE2 LMTK1 WIPI1 POLR2E MYBPC1 FHL5 RBBP5 LYSMD3 RABEP1 GNA14 VDAC2 SPOCK3 HPSE RIC3 FRA10AC1 BCAT1 TMEM47 CCDC83 SRPK2 MTHFD1 STAT3 HSPB3 ARHGEF26 MTIF3 CNOT7 CPM MSANTD4 TTC34 UBXN2A CAMK4 DYRK2 FGF10 HPF1 RPL12 BUB3 MIF4GD ATP13A2 MIPOL1 MRPL46 CSTF2 GREB1L PLA1A TM9SF4 IGSF11 NTRK1 MIX23 BBS4 CHD2 SNX8 USP16 SYNPR TPM1 ST8SIA1 UBE2D3 LMOD1 ZC3H14 FKBP3 MAFK MYO1C MIB2 RPL27A SCD DCBLD2 MCF2 CYB5R4 CDC37L1 PRKCZ RBM39 CD99L2 PRIM2 FGD6 GJA10 IL1RAPL2 TM2D3 CLASP1 RMND5A KDM3A CDC23 PLPP3

Column: mmc10.xlsx-Sheet1-Unnamed_22
Caption: frequencies that continuously increased or decreased across generations in the fat and lean lines (**Tables S9**)  Table S9. SNPs with Allele Frequency Strictly Increased or Decreased over Generations in the Fat Line, Related to Figure 2
Genes (20): RASGRF2 YAP1 RRAS2 NDUFAF4 UFL1 HCN1 TRPC6 MSH3 MALT1 SLC4A10 NIPSNAP1 SEC11C NF2 FHL5 TMEM200C VEGFC LPAR1 MMS22L RAD17 GPR63

Column: mmc10.xlsx-Sheet1-Unnamed_25
Genes (8): FHL5 TMEM200C MSH3 EMB NDUFAF4 MTHFD2L GPR63 TRPC6

Column: mmc6.xlsx-Table_S5-Unnamed_21
Caption: of the positively selected regions identified a number of genes and one conserved lncRNA (**Table S5**)  Table S5. Comparative Exploration of Genomic Regions under Positive Selection between Human and Chicken, Related to Figure 1
Genes (38): CSRP1 ZFHX3 RRM2B USP34 CACNA1E PRPF3 DPYSL3 AATF BCL11A EMILIN2 SYNPR BTF3L4 FHIP1B ANK3 SMURF2 HMBOX1 TBC1D22B PTBP3 ARB2A CDR2L ZNF521 IDNK SENP5 TTC39C BRPF1 CFDP1 QRICH1 BPTF BDKRB2 PTPRG ADGRL2 UGCG SF3B1 MTCL1 CYTH1 ATP6V0A1 PHLPP2 SH3RF2

Column: mmc6.xlsx-Table_S5-Unnamed_24
Genes (16): C17orf58 HID1 AP1G1 AHSG GRXCR2 PI4KB CPNE9 KDM5B BDKRB1 OSBPL1A APBB1 PIM1 STK32A CAVIN1 USP36 CEP95

Column: mmc7.xlsx-Table_S6-Unnamed_6
Caption: Table S6. Candidate Genes Identified for the Fat Line by the Linear Model, Related to Figure 2
Genes (451): EIF2S1 SMIM15 KIF5C PRPF40A FOXP1 RAB3C CLVS2 SLC26A4 ABCG2 LMOD1 CD180 NEFM TIMM17A RPL7L1 PPDPFL QRICH1 CYYR1 GATA5 MUC6 FRS2 CFTR FOXA2 NFKBIE SUMF1 ITPR1 CEPT1 ATXN7 ARIH2 ATF4 PTP4A2 CWC27 USP35 CENPP KBTBD8 IL26 DLC1 OTOG CHRM3 CDH9 KIAA0586 NMU WSCD1 PCMT1 RB1CC1 PDGFRA B3GALT5 SAMD4A RNF145 TBCA FMNL2 ST18 NUP107 SOD2 LPP NYAP2 CSRP1 IL1RAPL1 TFDP2 TDRD7 HDAC9 TENM2 CDH2 OTP IQSEC3 SPINK7 NR2F2 TNKS2 ARID5B REL PLEKHH1 IMMT SUSD1 MIDEAS RIF1 NOL8 ABCC3 PLSCR5 CHST9 COMMD1 ARL8B SCAMP1 CADM2 NPHP1 MBD5 PANX2 EFEMP1 BCAP29 PGBD5 ALG8 TUSC3 SLC38A9 MDM2 CEP290 NR4A2 SLC26A8 ATL2 LPAR4 TRHDE CACNA2D3 SLC23A2 BTBD1 GPR155 JMY PKP1 HNMT VLDLR GRM7 PRKDC ADORA1 ABLIM1 TNPO1 SFXN1 RTN4 PPAT GRK6 CDK7 ALOX5 TMEM132C ARSB ATP2B1 MYH13 PCGF5 LSG1 BUB1 TRPC3 EPC2 SLC1A1 SLC12A2 MAP3K4 CCDC85A DMD DACT1 TNFAIP6 TXNRD3 BCAS3 GALNT13 CDH12 IFNG BRD8 NKX2-8 TAF4B LYPD6B TRAF3 MFSD6 DPYSL2 SERGEF B3GNT2 GK5 PPP2R5C FAH FST PTPRA EHF FPGT MERTK FOXK1 NEK7 TPST2 KIT SCAPER KIF9 PNPT1 TSPOAP1 SERINC5 PHF24 MON2 PID1 RMND5A RPS6KA2 RYR3 GAS7 BEST3 SRPK1 KIF2A HMGA2 KIAA0319 ZNF800 RFX3 NARS2 EBF1 VGLL3 HIF1AN LARS2 B4GALNT3 SNX18 CDH7 KCTD1 CNOT2 ADK SLC22A3 RNF103 KBTBD2 RNF217 WNK1 UBLCP1 PTGR2 FYCO1 CFAP36 EPHA3 RGS14 PUS10 CNTN6 HCN1 SAXO6 SMARCA2 LUM P2RY6 GRM1 KCNC2 SRD5A3 CDH4 DIXDC1 PDE3A OPRL1 AUTS2 ATP13A3 WDR11 TMEM165 MAML2 HTR1A COL3A1 SCARB2 XRCC4 POC1B RGS19 PSME4 DEPDC1B MLPH TATDN1 XPO1 SENP5 CPXM2 REEP1 MYOD1 KLHL35 PTCD2 FBN1 MB21D2 LRRC28 BCL11A PRR5L FKBP5 TRIM3 CCDC91 UBE2QL1 CHST13 TENT2 AVL9 SEMA5B ZC3H6 ELOVL7 IL11RA SRGAP3 NUCB2 SLC2A10 RCOR1 SLC30A5 CACNA1S ACVR2A CAMK2A ARNT2 HYDIN SLC38A12 CRKL QTMAN AKT3 CYSLTR1 CRYZ THOC7 FSHR DCN PTPRM PRR16 BEGAIN SH3BGR SYT1 ARL15 NRXN1 ANGEL1 ERN2 BHLHE40 NRXN3 HPS4 SEMA5A ASXL3 SUCLG2 SLC25A21 RPS3 RASGRP1 SLC25A26 HELZ COG5 SLC41A3 HOMER1 GPR174 AFF4 WTAP AVEN FGFRL1 LRIG1 FGFR2 ANO2 THSD7B GPC5 ARL8A DNAJB5 SLC5A7 BMF PDE4D ZNF366 WNT5A ELL2 ACSS3 CPM SLC29A1 DMGDH LRRC74A INTS4 ERAP1 WNT2 DNER CALN1 ATE1 STK38L RPIA SLC16A4 DGKQ THBS4 ITM2A GALK2 UTRN GABBR2 POLN KLHL18 COL6A3 KANK1 ELF5 DLG1 SDCCAG8 MTSS1 TBC1D22B SUCLG1 TMPRSS15 PKD2L1 MCTP2 CCT2 CACNA1E MAGI1 WIPI2 EIF2AK4 TRDN FAF2 MGAT3 PRDM11 KCNC1 FGGY NUMB PTPRZ1 FCHSD2 ERCC8 ACVR1 ELF3 PGM5 PLK2 MOK BRWD1 NEGR1 CD93 P2RY2 KDM3A CLOCK RASSF2 PIK3C2A SOAT1 EDIL3 MTX3 ARB2A ST7 LCMT2 GRIN3A EGR3 GTF2H1 FBN2 STXBP6 STAM2 LHFPL3 USP34 SMOC1 ATP10D NDUFS4 BHLHE23 SPRED1 F2RL1 LRRN2 SVEP1 MICU3 ITGA2 EDEM1 BAZ1B SERPINH1 KLHL12 PDE8A SYNM HSF2 SPTBN1 MAP2K4 COX16 WDR41 CPSF6 LYPD6 GPR26 NDUFAF2 HIP1 MAST4 AASDH GLIS3 IPO11 DRC5 TANC1 CTNNA3 PRKCA FHIP1B DHX29 EXOC1 HNRNPU ERC2 TMEM167A UNC13B DACT2 KIF26B SIPA1L2 FAM168A EIF2AK3 AP2A2 EMB ACO1 AP3B1 RAB32 PTPRD MAPK13 SANBR SS18 KDM5A FBXL5 ADAMDEC1 CDC20B SLC6A13 SLC6A12 NINJ2 PHF20 PRKN

Column: mmc7.xlsx-Table_S6-Unnamed_9
Caption: Table S6. Candidate Genes Identified for the Fat Line by the Linear Model, Related to Figure 2
Genes (178): FAM43A LYPD6B BLOC1S2 DEPDC1B COMMD1 MDM2 KLHL18 PPFIA4 HMGN1 C11orf52 ZNF839 IL22 OGN MBD5 BST1 CPM KHDRBS1 CRYBB1 CGRRF1 MED10 PHF24 TMEM165 SCD COL6A3 TAB1 SERPINH1 EPC2 KDM5B PLEKHB1 DNAL1 PIM1 KIF20A AHSG NINJ2 RPS19BP1 S100Z SOD2 ARFIP2 B4GALNT3 SLC34A1 SLC25A20 TMEM62 PPAT NEMP2 UBLCP1 GPR37L1 HSP90AB1 ALDH5A1 RIF1 CCL19 IL26 ATP13A3 NFKBIE DMGDH TEAD3 USP34 PKP4 PSMD6 RAMAC DMRT1 PDCL2 TIMM17A INTS4 TSLIG3B IPO11 MLXIPL SLC25A26 COPS2 BUB1 SUCLG1 CD180 ASZ1 RNF145 KCTD14 YEATS4 NDUFAF2 P2RY2 MTX3 KGD4 TFIP11 PEX13 HSPB3 BMAL2 RPS3 ANGEL1 SCRN3 NUP43 SERINC5 DLAT APOH DBN1 PUS10 TIMM9 CCDC148 CLTB RBM15 SLC6A12 GPR176 P4HTM TATDN1 GK5 KNG1 TPH1 GPR174 KLHL12 APBB1 TNFAIP6 FGF20 SLC26A8 SLC6A13 MRPS27 PTPN7 PPM1D DIMT1 ALG8 KIF5C BCAP29 MUC6 PPP1R3C SRD5A3 LCA5L DRD1 MYH13 AKT3 RLIG1 SLC29A4 RNF103 ABCG2 MAD2L1 DUS4L RNF139 SLA2 IPO9 CCNO DHX29 CEP135 BRD8 COMMD8 ERLEC1 TM6SF1 SRP14 LHFPL2 MMD2 NPBWR2 GRIN2C ATP2B1 LEAP2 FMNL2 XCR1 GZMA NAPB KIF9 GPX8 KLHL22 KDM3A CENPP RP9 JMY MYOCD SLC35E3 KBTBD2 PROM2 WIPF1 CCDC77 SNTN SDCCAG8 THBS4 EDEM1 OTP RASSF2 WNT2 MYOD1 AMN EIF4A3 ERCC8 THBD SLC6A7 REL

Column: mmc7.xlsx-Table_S6-Unnamed_12
Caption: Table S6. Candidate Genes Identified for the Fat Line by the Linear Model, Related to Figure 2
Genes (45): FAM43A HPS4 SLC30A5 PTPN7 SYT2 NDUFB9 SANBR HMGN1 KCTD21 RNF139 CRYAB GET1 ACAT2 IPO9 SMPD1 SPINK6 CRYBA4 FETUB RADIL CNGA4 CCNO KIF20A CDX1 UQCRQ RNF44 TPST2 NOL8 PDLIM7 NFKBIE IL22 UPP2 NPHP1 DRD1 PRNP SLC35B2 KDM5A LYZ INAVA AHSG RGS14 GPX8 KNG1 OMD DIMT1 MYOG

Column: mmc11.xlsx-Sheet1-Unnamed_22
Caption: increased or decreased across generations in the fat and lean lines (Tables S9 and **S10**)  Table S10. SNPs with Allele Frequency Strictly Increased or Decreased over Generations in the Lean Line, Related to Figure 2
Genes (17): CHRNA1 POU2F3 KCNC2 TMEM132C GRM8 ATRNL1 NKD1 RAB3C PDE3A HECTD2 OAF PDE4D UCHL5 IGF1R ARRDC4 TRHDE JAZF1

Column: mmc11.xlsx-Sheet1-Unnamed_25
Genes (8): TRIM29 KCNC2 PGPEP1L PPP1R3C WIPF1 OAF RGS2 BRD7

Column: mmc15.xlsx-Sheet1-Unnamed_1
Caption: identified via the 15 generations genome sequencing selective sweep analyses (both within- and between-lines) (**Table S14**)  Table S14. Common Genes Identified by GWAS and 15 Generations Genome Sequencing, Related to Figure 1, 2 and 3
Genes (41): EIF4G3 BACH2 MED27 GPATCH1 GYG1 GPAT3 FBXL4 RHPN2 OGDHL MMS22L MANEA GPR63 PARG SHLD2 CX3CL1 NTNG2 UFL1 RANBP10 LRBA CES1 FHL5 RUNX3 PRKCZ MEGF11 PEPD UBA2 NCOA4 TRPC4 PCDH15 SCAPER ARID1B EPHA7 PRKDC PUF60 CHAT HPS3 GNB1 PRKCA MBL2 ECE1 PITPNC1

Column: mmc8.xlsx-Table_S7-Unnamed_6
Caption: region for the fat and lean lines, respectively (Figure 2A and Tables S6 and **S7**)  Table S7. Candidate Genes Identified for the Lean Line by the Linear Model, Related to Figure 2
Genes (415): FSTL5 SNX30 EMILIN2 XKR6 WDR64 ACOT12 CHP1 CA10 PER2 CCNG1 CDC42 LARGE1 HOOK2 ADGRL2 PRKCD C7orf25 MBL2 STAT6 IMPA2 KCNQ3 SH3GL3 CNOT7 MOK MYO18A NPY2R VPS8 ROCK1 ASPH PCDH15 CTSO ATG10 ZMYND10 DLL4 CRIM1 SGCZ ITM2C PIEZO2 RABL3 ZBTB18 GTF2E2 SLC8A3 PTPRM EPHA7 SDCCAG8 CYRIB SLC44A1 LAP3 RASGEF1A ALDOB CLPTM1L FAM20A SLC27A6 ANKS1B PHF21A NKTR CHST13 COLEC12 RALGPS2 LIG1 SYT10 GRXCR2 XRCC4 B4GALT6 SYT14 MSX1 PLXNB1 AXDND1 EIF2AK4 CENPT THBS1 TXLNB CAST PDC PPARGC1A WWC2 PPP4R2 RIN3 NUTF2 PPFIA1 JPT2 BPTF TEAD1 XKR9 TOPORS FOXJ2 MTCL1 RMND1 GLI3 CETN3 EDIL3 MYO7A ANXA10 CCDC60 MALT1 SASH1 SERPINA12 SH3D19 SCUBE2 ALG8 ENO1 SMCHD1 VCAN GTF2E1 UGCG PTPRG HDAC9 DLGAP1 FOXN3 SNX24 HSDL2 CIDEA MAP2K4 AFG3L2 PIK3CB ZFYVE16 MSH3 SEC61G RALBP1 ARPP21 GPR176 POU6F2 CLSTN2 CBR4 POLR3G HSPBP1 MTTP ZNF839 FOLH1 GPSM2 TDP1 TNPO2 NOVA1 TCF7 EYA1 NCAPG HPS3 CKMT2 CRPPA CCDC83 CDH2 TNIK RPAP1 MAT1A PPFIBP2 TPK1 ADAMTSL3 EZH2 KCNK13 FSTL4 HECA PRELID3A IL31RA JAK1 CCDC90B GOLGA4 EDA CNTN5 EPB41L3 IGF2BP2 BCR TMEM161B METTL4 LPAR1 TBXT TET1 RAD23B SNX2 LPCAT3 DENND5A SSH2 RAVER2 SLC10A7 FBN2 GNA13 REEP3 LSAMP INO80 TYRO3 MPPE1 ELAVL2 VOPP1 TRMT9B NDUFAF1 PRPF3 AKT3 SLC41A3 DDX10 NDC80 LAMA1 GSTCD TTC29 RASGRF2 CEP63 RGS17 FDX1 COPS4 KCNJ2 STXBP6 HHATL IRX1 GUCY1A1 YES1 PAX6 PLPPR1 EGFR ETFDH PITPNC1 SLC38A9 RPS6KA2 IGF2BP1 SLC22A5 FUBP1 CAB39 PREP TNS3 PCMTD1 MC2R SF3B1 HTR1A PDGFC CUL3 ST6GAL1 CDH13 AFF4 TCF20 NRIP3 ANTXR2 RNF180 THOC1 TRIM66 FGF12 CUL1 RTN4R TUB IPCEF1 DLC1 MTCH1 CCM2 UBAC2 VPS13A PI4KB SOSTDC1 MGAT5 RAPGEF2 HNRNPU SEC22C HMBOX1 TDO2 SVEP1 TXNRD3 GPHN PDLIM4 TYR RNF20 INIP ARB2A KIAA1958 MECOM KLHL40 SNTG1 NUP93 ECPAS ESR1 LRBA NDST4 STK17A GRID1 NEXN DUSP1 RASSF10 WDR47 CDK13 ASTN2 ARSG GCAT FHL5 TMEM164 NOX4 DESI2 TMEM9B DPF3 ADGB CTSC NRDE2 ZNF438 TM9SF2 CFDP1 HCN1 PLXNA4 PTPN6 SBF2 DDX4 GPC5 TECPR2 FZD3 RIC3 WNT3A KIF1B MAP2K6 INSC BMF CACNA2D2 DNAJC6 PPP4R1 AP2A2 ANKRD9 EFNB1 PRKG2 TNRC6C DCUN1D3 TRA2B MEX3B SLC38A12 MTX2 DOCK10 SKAP2 CLUL1 PALM2AKAP2 SPINT1 BBS2 TWSG1 INTS9 SLC24A2 SNX13 FBXW7 ADSS2 RAB12 PACRG MAP3K1 RAB31 PTGR1 RASAL2 C17orf58 ARRDC3 STK32B GNAL NF2 INHBA TBC1D5 ANGPT1 CYTL1 YWHAH TMEM200C EIF4ENIF1 JAKMIP1 CEP15 AFF1 FRMD3 SUSD1 QKI SVIL SATB1 FOXL2 CLSTN3 KCNK2 TMEM163 ACSM3 AKAIN1 IYD COPS8 ABRACL RCOR1 MAP3K13 YAP1 IMP4 MUC6 GUCY1B1 MC5R FAM13A TMEM106B CDC20B REXO5 SUGCT ODR4 CCDC13 DPP10 SHOC1 EHHADH TESK2 HECW1 RAB38 LDB2 NUSAP1 NR2F1 CSTPP1 LACTB2 LANCL2 VRK2 USP14 JMJD1C IPO7 C9orf72 WWTR1 FNIP1 C3orf70 RALA WFS1 KLF15 RGS9 RAD17 ITPKA FAT1 DRC8 UBE2E1 RYK PCSK1 ARF1 ABCA5 ELL2 ADGRL4 KCTD15 PDGFA NR3C2 FBXL4 SMURF2

Column: mmc8.xlsx-Table_S7-Unnamed_9
Caption: region for the fat and lean lines, respectively (Figure 2A and Tables S6 and **S7**)  Table S7. Candidate Genes Identified for the Lean Line by the Linear Model, Related to Figure 2
Genes (160): AK4 STK17A CEP95 GPR18 NKIRAS1 RPS3A ADM PGAP4 CTSO DHX29 GNA13 SLC12A3 MYO1G PPP4R1 CKMT2 SLC46A2 ZBTB2 PRPF3 KIF26B CAMSAP2 EHHADH HGD TWSG1 SLC16A6 SOSTDC1 PRKAR1A SMCHD1 LIN54 CP VPS8 CCDC61 ROCK1 GNG10 TMEM215 LYSMD3 TMEM9B TMEM220 BPTF NEXN PPID CHST13 RIC3 ANKRD12 VPS35L HHATL LYRM1 LACTB2 CYB5R2 PPIC CLCC1 CTSC NOL11 SLC38A9 AKT3 C17orf58 MAP2K6 XKR9 NUDT21 KLHL8 ABRACL GPR176 CHP1 PGD DCLK2 CFDP1 ANGPTL1 AK6 INO80 MPLKIP LIPH DEPDC5 TDRD5 MPPE1 CTTN KCNJ16 ZNF839 NR2F1 INIP ZFYVE19 ABCA5 ZBTB14 ANKRD9 RASSF1 ZNF628 SDCCAG8 TM4SF18 ZMYND10 ALDOB GNA14 MBLAC2 GPX8 REEP3 C3orf70 TDP1 LPCAT1 RABL3 DDX4 C1S SRPK3 TUBB6 UBE2Z EDC4 CALCOCO2 SCUBE2 IMPA2 PI4KB TMEM41B PTPN6 CCDC125 RAB36 EIF2AK4 NUTF2 GPR183 ZNF143 CHAC1 ACSM3 RALA RBPMS TYMS EZH2 ODR4 FEZF2 ZCCHC9 PDC ITM2C QDPR TRIM32 TERT KCNK13 SMC2 PHB2 CUL1 WIPI1 ABI3 RPS23 P3H1 COLEC12 LGMN IL6ST THOC5 NDC80 CFAP410 TRA2B FUBP1 ERAP1 OPRM1 NRIP3 VOPP1 USP14 ATG10 PIPOX KPNA2 KLHL40 PSMC1 SNRPE DYDC1 MOK MYOM1 MUC6 WRN

Column: mmc8.xlsx-Table_S7-Unnamed_12
Caption: region for the fat and lean lines, respectively (Figure 2A and Tables S6 and **S7**)  Table S7. Candidate Genes Identified for the Lean Line by the Linear Model, Related to Figure 2
Genes (41): SLC16A6 SMIM18 RPL15 RALBP1 ZNF687 ZCCHC9 PEX14 MBLAC2 TM4SF4 CINP OIP5 ADPRM AK6 DDX5 CENPT IGF2BP2 CETN3 CLCC1 PHB2 GPSM2 KPNA2 MRPL50 NIPSNAP1 MRPL2 TSNAXIP1 NPRL2 ATN1 CLRN2 TPR CCNO CALCOCO2 RPS23 SLC12A3 NPHS2 TM4SF18 SENP2 GNGT2 UBE2Z THOC1 C1orf50 ANAPC13

Column: mmc8.xlsx-Table_S7-Unnamed_15
Caption: region for the fat and lean lines, respectively (Figure 2A and Tables S6 and **S7**)  Table S7. Candidate Genes Identified for the Lean Line by the Linear Model, Related to Figure 2
Genes (11): ATP5MC1 PHOSPHO1 CLDN19 DCTN6 TMEM41A DFFA MED28 LPCAT3 PFKL RASSF1 HYAL2
